Paper: PMC5882952
Source: Rummagene, which extracts columns of genes from supplementary tables. Genes are given as human symbols even where the study used another organism, and not in the table's order.

Column: 41598_2018_23672_MOESM3_ESM.xlsx-Supplemental_Table_1-Nodes
Caption: complex, T-complex proteins, NADH dehydrogenase complex; see Fig. 6 panel B and Supplementary Table **S3**  Supplementary Table 3
Genes (500): A2M, ACAA2, GC, COPA, IVD, FLNB, TXNDC5, HLA-DQB1, SDHB, GCN1, SLC25A12, RRBP1, SLC25A11, COX5B, RPL38, HSPB2, NME1, ERO1A, HNRNPU, AMBP, KRT9, PDHX, ACTA2, COL6A1, MDH1, UTRN, PSMA2, PLS3, SNCG, SUCLA2, DIABLO, HSPB1, TUBB1, RAB14, TMED2, C1QA, SERPINH1, CALD1, APOA4, CDH2, EEF1A2, HNRNPK, CTNNA1, RPS15A, VDAC2, AP2B1, ALDH6A1, APOE, DDX3X, EIF5A2, LDHA, HNRNPA3, ANP32B, LGMN, FGB, EIF6, IDH3A, GANAB, KRT2, HNRNPF, MT-ND4, AKAP12, MFGE8, PKP2, IDH3G, VASP, HLA-DRB1, ACADL, CMPK1, IPO5, ARPC5, PSMB10, CNN2, ACADS, SFPQ, NNT, USO1, APOA2, FLNA, TTN, CAPNS1, HLA-A, COL3A1, VARS1, IDH3B, UQCRB, HNRNPA2B1, PFKM, CTSB, RPS3A, RPL14, TGFBI, NDUFV1, CCT5, ETFA, PEX19, GNAI3, GFPT1, KCTD12, PYGM, PSMB1, CLIC1, BDH1, AK2, EZR, MYOF, NDUFS4, CFH, MYL12A, ENO1, PGAM2, NIT2, ALB, CAMK2G, TMOD1, HBE1, H1-0, MOV10, STIP1, NDUFS3, C9, CLIC4, ALDH2, PTPN6, PSMD3, WAS, NPTN, CHCHD3, COX6B1, SLC25A13, HSPA9, GNAQ, PSMB3, COPB2, DBNL, NDUFS7, ARHGAP1, OXCT1, RAB7A, FN1, EEF1A1, PGD, PRKAR2B, TMED9, SEPTIN9, NDUFS1, DES, CALR, HNRNPA1, COL1A2, RPN1, DDOST, CCT6A, KPNB1, SEPTIN6, YWHAG, IDH1, DCTN1, COPZ1, FGA, MYL9, COPB1, HMGB2, MACROH2A1, RTN4, NQO1, PKM, CRK, UGP2, PPA1, SF3B1, TPI1, PTPN23, MYH10, CRYAB, KRT79, AGL, CALU, UQCRC1, ECH1, RPS4X, PHB2, ATP5MK, COX5A, SDHA, RO60, PDXK, CACNA1S, CKM, HSPB3, HDLBP, SDHD, C8A, RPL9, ITIH2, PABPC4, RSU1, PYGB, CKMT2, DCPS, CAPN2, COL1A1, HIBADH, HNRNPD, ACTN1, HMGB1, SUB1, ENO3, CAT, PSMB7, RPS20, PLEC, SDC2, LTBP1, MYH9, CAMK2B, SNRNP200, ATP2A2, DDX17, C8G, H2AZ1, PDHB, DMD, NID2, RPL23, TWF2, PDIA4, NAPB, MYL1, PON1, EHD1, PABPC1, BGN, MYH11, TPT1, ETFDH, IMMT, MIF, VDAC1, C4B, RBM3, TKT, HIBCH, CAMK2D, PSMA1, MTHFD1, ARPC1B, HNRNPAB, MYBPC3, TOM1, UQCR10, PSMD12, DECR1, CLU, HADHB, SSB, PPP2R2B, HDGF, AHSG, FBLN1, PRKACB, SEC22B, C7, RPS15, ATP5F1B, NACA, FBP1, SLC25A4, CLTA, GOT2, ARPC2, FSCN1, TUFM, FMOD, PSMD6, HSPA2, RPL6, SPTBN1, LDB3, COL12A1, PHGDH, PRKAR2A, RPS13, HK1, FH, PICALM, ACTN2, AIFM1, MYL4, H2BC15, PSMA3, ARHGDIA, FLNC, LUC7L2, HBD, MYH3, CACNA1C, TPM3, H1-5, HLA-DMA, LMNB1, VTN, MYOM1, GBP1, CAST, NDUFB8, RPN2, ACTG2, ZYX, ARPC3, TNC, PSMB9, HSPG2, PCCB, YBX1, MDH2, SERPINC1, PPIF, ATP5PB, INPP5D, ACADVL, MAP4, H1-1, VDAC3, ABLIM1, COL5A1, CKB, ESYT1, PPP2CA, NUTF2, COL6A3, ACLY, SERPINB9, CORO1C, S100A10, RPL3, DLST, HADHA, TIPRL, COX6C, GPI, SNRPE, RCN1, APOA1, IQGAP1, ACTC1, FBN1, MYH4, ST13, COPG2, VPS29, ATP5F1A, MAPK1, CAPN1, YWHAZ, HBB, PHB1, MYOM2, AHCY, C5, NEBL, KRT77, ATP6V1A, GMFB, CFL2, OGDH, DLAT, MYL6, CCT8, TLN1, GLUD2, LMNA, ACO2, MT-ND1, NDUFA13, CPNE1, RPS6, RPS2, CANX, NUCLEOLIN, ETFB, ARL8B, GLO1, LDHB, ALDH3A2, ATP5F1C, PSMA6, GAPDH, ATP6V1E1, ARPC4, GNAI2, ACTR2, MYH2, CAND1, DNM2, DYNC1H1, EIF4A2, MYL6B, RBM8A, MYL12B, MTAP, UQCR11, CYCS, HSPA1A, TUBA3C, KRT1, PPP2R2A, EIF5, CISD1, RPL21, COMP, COMT, RPL10A, THBS1, PEA15, MYH7, NDUFB6, GOT1, PACSIN3, SLMAP, VCAN, RHOB, NAP1L1, PSMD2, PSME2, COPG1, RBM39, SAR1A, RPS10, NAPA, GSN, MYLK, MYOZ2, SPTA1, SUCLG2, ACP6, EEF1G, HADH, BSG, CCT7, RPL19, DDX55, RAC1, RAB5C, PRDX6, C8B, RPS26, PPIB, CLTC, SAMHD1, NDUFS2, C6, RPL27, SORBS2, SPARC, FGG, RPL5, EFHD2, SND1, ANK1, SERPING1, SERPIND1, CST3, AK1, CNN1, PPP2R1A, ATP5MF, NDUFA9, SNRPF, PDCD6IP, PGM5, ASAH1, AHNAK, DPY30, HLA-B, ALDOC, JPT1, ALDOA, SET, HEXA, SOD2, LCP1, CBX3, CDC42, RPL17, ATP5PO, NIPSNAP2, RPLP2, MRPS18B, PSMC1, DHX9, DBN1, STT3B, ACTR1A, ACAN, KRT10, ARF4, LDHAL6B, NDUFV2, PRDX5
